Gene lists read by software from the paper's tables and supplementary files (Rummagene). Names were converted to human gene symbols, whatever the organism studied; row order is not kept.

Genes (10): NOP2 NSUN7 ALYREF YBX1 NSUN2 NSUN4 NSUN6 NSUN3 NSUN5 TRDMT1
Column: CTM2-10-e180-s001.xlsx-Table_S2-Unnamed_1; CTM2-10-e180-s001.xlsx-Table_S3-Unnamed_1; CTM2-10-e180-s001.xlsx-Table_S4-Unnamed_1; CTM2-10-e180-s001.xlsx-Table_S5-Unnamed_1; CTM2-10-e180-s001.xlsx-Table_S6-Unnamed_1; and 2 more
Caption: Supporting Information  Click here for additional data file

Genes (7): TRDMT1 NSUN3 NSUN6 NOP2 NSUN7 NSUN5 NSUN4
Column: CTM2-10-e180-s001.xlsx-Table_S9-Table_S9_Protein-protein_interaction_network_among_m5C_regulators
Caption: Supporting Information  Click here for additional data file

Genes (7): NSUN5 NSUN3 NSUN7 TRDMT1 NSUN6 NSUN2 NOP2
Column: CTM2-10-e180-s001.xlsx-Table_S9-Unnamed_1
Caption: Supporting Information  Click here for additional data file

Genes (9): NSUN6 NSUN4 NSUN5 NOP2 TRDMT1 YBX1 NSUN7 ALYREF NSUN2
Column: CTM2-10-e180-s001.xlsx-Table_S11-Table_S11_Protein-protein_interaction_network_between_m5C_regulators_and_123_clinical_relevance_cancer_genes
Caption: Supporting Information  Click here for additional data file

Genes (30): ERBB2 XPO1 NSUN7 EGFR TP53 NSUN5 NSUN6 EZH2 DNMT3A RB1 KMT2A AKT1 TRDMT1 SMAD4 KDR EWSR1 YBX1 SMAD2 NSUN2 CDKN2A BRD4 MYC CDKN1A NOP2 AR CDH1 CCND1 NSUN3 TET2 NPM1
Column: CTM2-10-e180-s001.xlsx-Table_S11-Unnamed_1
Caption: Supporting Information  Click here for additional data file

Paper: PMC7507430
